Paper: PMC9536135
Gene lists read by software from the paper's tables and supplementary files (Rummagene). Names were converted to human gene symbols, whatever the organism studied; row order is not kept.

Column: crc-22-0003-s02.xlsx-Sheet1-Unnamed_1
Caption: and DNA replication, in addition to processes associated with neurogenesis, neuron differentiation, and gliogenesis (**Supplementary Table S2**)  GO terms and TF enriched in modules associated with GS clusters  Click here for additional data file
Genes (48): ASCL2, CEBPA, CEBPB, CTCF, CXXC1, DNMT1, E2F1, E2F2, E2F4, E2F6, EGR1, EGR2, EGR3, EGR4, ELK1, ELK4, GATA3, GMEB1, HES4, HMG20B, HOXB13, IRF1, IRF2, IRF7, JUN, KDM2B, KMT2A, MYPOP, NAIF1, NFATC2, NFATC3, NFYB, NR3C1, NRF1, PAX2, PAX4, POU2F1, POU2F2, PRDM1, SIX3, SP2, TBPL2, TCFL5, TET1, TF, TFAP4, ZBTB1, ZBTB33

Column: crc-22-0003-s02.xlsx-Sheet1-Unnamed_7
Genes (53): BARHL1, CXXC1, DBX2, DNMT1, E2F1, E2F4, E2F6, EGR1, EMX1, FOXP1, GCM1, HHEX, HLX, HOXD1, INSM1, IRF7, KLF5, KMT2A, LHX2, LHX4, LHX5, LHX6, LHX8, MZF1, NFKB1, NKX1-1, NKX1-2, NKX3-1, NKX6-3, NOBOX, PATZ1, POU2F1, POU2F2, RREB1, SHOX, SOX3, SOX9, SP1, SP2, TET1, TF, TFAP2A, TFAP2C, TFAP2E, THAP1, VSX2, ZBTB1, ZFHX2, ZFHX3, ZIC5, ZNF202, ZNF263, ZNF281

Column: crc-22-0003-s01.xlsx-cluster_genesets-Unnamed_1
Caption: correlation (positive or negative). For example, T2-1N represents TCGA, canonical, PC1, negative correlation (see **Supplementary Table S1**)  Gene Lists for each PC and direction from TCGA and GS datasets  Click here for additional data file
Genes (11): ANGPTL4, CHGB, E2F8, GNB1, GRB2, IL6, MCM10, POLA2, POLE, PSMD14, RFC2

Column: crc-22-0003-s01.xlsx-cluster_genesets-Unnamed_2
Genes (12): ASPH, CCL2, CHEK1, CXCL8, E2F8, GNB2, POLE2, PSMA1, RFC3, RRM2, SLC25A31, SOS1

Column: crc-22-0003-s01.xlsx-cluster_genesets-Unnamed_3
Genes (11): ATXN3L, DLGAP5, EDN1, GNB3, HBEGF, PIK3CA, PLAU, POLR2A, PRC1, PSMA2, RFC4

Column: crc-22-0003-s01.xlsx-cluster_genesets-Unnamed_4
Genes (10): AURKB, EDN1, GNG3, PIK3R1, POLR2B, PSMA3, RFC5, RGS16, TUBG1, VEGFA

Column: crc-22-0003-s01.xlsx-cluster_genesets-Unnamed_5
Genes (10): CCNE1, DBNDD2, DUSP4, GNG4, IL1B, POLR2C, PRC1, PSMA4, PTPN6, RPA3

Column: crc-22-0003-s01.xlsx-cluster_genesets-Unnamed_6
Genes (10): ATR, CEACAM5, DLGAP5, GNG5, ITGB6, MCM5, POLR2D, PSMA5, TNF, VAV1

Column: crc-22-0003-s01.xlsx-cluster_genesets-Unnamed_7
Genes (10): CCL2, FEN1, GNG7, IFNG, MAPK3, MCM2, PLAT, POLR2E, PSMA6, RRM2

Column: crc-22-0003-s01.xlsx-cluster_genesets-Unnamed_8
Genes (10): CYP1B1, GNG10, IL12B, LYN, MCM6, MCM7, MPDZ, PLAU, POLR2F, PSMA7

Column: crc-22-0003-s01.xlsx-cluster_genesets-Unnamed_9
Genes (9): BCL3, GNGT1, NBN, POLR2G, PSMB1, PTGER4, RRM1, SHC1, TXLNA

Column: crc-22-0003-s01.xlsx-cluster_genesets-Unnamed_10
Genes (9): EVI2A, FANCD2, GNGT2, HRAS, IL2, MCM5, POLR2H, PSMB2, S100P

Column: crc-22-0003-s01.xlsx-cluster_genesets-Unnamed_11
Genes (8): ATM, COL13A1, GNG2, IL23A, JAK2, MCM10, POLR2I, PSMB3

Column: crc-22-0003-s01.xlsx-cluster_genesets-Unnamed_12
Genes (7): BRCA2, F3, GNG12, IL24, MAPK1, POLR2J, PSMB4

Column: crc-22-0003-s01.xlsx-cluster_genesets-Unnamed_13
Genes (7): CSF1, FOS, GNG8, INHBA, POLR2K, PSMB5, RAD17

Column: crc-22-0003-s01.xlsx-cluster_genesets-Unnamed_14
Genes (7): CAPN2, CXCL1, PIK3CB, POLR2L, PRKCA, PSMB6, RAD9A

Column: crc-22-0003-s01.xlsx-cluster_genesets-Unnamed_15
Genes (7): ADCY8, CDC25A, CXCL8, CXCL9, PIK3R2, PSMB7, RPA1

Column: crc-22-0003-s01.xlsx-cluster_genesets-Unnamed_16
Genes (5): ADCY5, CDC25C, CSF2, PSMB8, RPA2

Column: crc-22-0003-s01.xlsx-cluster_genesets-Unnamed_17
Genes (5): ADCY6, CDK2, CSF3, PSMB9, RPA3

Column: crc-22-0003-s01.xlsx-cluster_genesets-Unnamed_18
Genes (5): ADCY1, CDC6, EPO, PPP2R1A, PSMB10

Column: crc-22-0003-s01.xlsx-cluster_genesets-Unnamed_19
Genes (5): IL11, MCM3, POLA2, PRKACA, PSMC1

Column: crc-22-0003-s01.xlsx-cluster_genesets-Unnamed_20
Genes (5): IL3, MCM4, POLA1, PRKACB, PSMC2

Column: crc-22-0003-s01.xlsx-cluster_genesets-Unnamed_21
Genes (5): IL4, MCM5, PRIM1, PRKACG, PSMC3

Column: crc-22-0003-s01.xlsx-cluster_genesets-Unnamed_22
Genes (5): IL5, MCM6, PLCB2, PRIM2, PSMC4

Column: crc-22-0003-s01.xlsx-cluster_genesets-Unnamed_23
Genes (5): CDC45, IL7, PCNA, PLCB1, PSMC5
